Paper: PMC11677811
Gene lists read by software from the paper's tables and supplementary files (Rummagene). Names were converted to human gene symbols, whatever the organism studied; row order is not kept.

Column: pharmaceutics-16-01585.nxml-Table_2-Gene_Symbol; pharmaceutics-16-01585.nxml-Table_3-Pathological_Response_n_66
Genes (8): ABCB1, ABCC2, ABCC3, ERCC1, ERCC2, GSTP1, MTHFR, SLC19A1

Column: pharmaceutics-16-01585.nxml-Table_4-High-Dose_Methotrexate_Hepatotoxicity_n_58
Genes (5): ABCB1, ABCC2, ABCC3, MTHFR, SLC19A1
